Gene lists read by software from the paper's tables and supplementary files (Rummagene). Names were converted to human gene symbols, whatever the organism studied; row order is not kept.

Genes (19): ADSS1, CDSN, DUSP1, EXT1, IL7R, JUN, KRT7, LMO2, LSMEM1, OLR1, PABPC3, PLCH1, PTPRN, RELB, STC2, TCIM, TMEM80, TPM1, ZGLP1
Column: main.nxml-Table_1-Gene_symbol

Genes (23): ACSL1, ATP2B2, BOD1L1, DEPDC5, DRC10, EBP, ENHO, ERICH1, HMGCR, HMGCS1, IDI1, IMPA2, LPIN1, NOMO3, OIT3, PANK3, PPP1R7, SCD, TENM3, TOB1, UBE2K, VCPIP1, ZFP3
Column: main.nxml-Table_2-Gene_Symbol

Paper: PMC11968272
